Paper: PMC3021879
Source: Rummagene, which extracts columns of genes from supplementary tables. Genes are given as human symbols even where the study used another organism, and not in the table's order.

Column: JOP2011-292040.nxml--ADRP_20
Caption: Many other genes and mutations in these genes were then found to cause RP (**Table 1**)  List of causative genes of RP: retina specific and nonspecificABCA4CERKLCNGA1CNGB1CRB1EYESIDH3BLRATNR2E3NRLPDE6APDE6BPRCDPROM1RBP3RGRRHORLBP1RP1RPE65SAGSPATA7TUP1USH2MERTK
Genes (19): CA4 CRX FSCN2 GUCA1B IMPDH1 NR2E3 NRL PRPF3 PRPF31 PRPF8 PRPH2 RDH12 RHO ROM1 RP1 RP9 SEMA4A SNRNP200 TOPORS

Column: JOP2011-292040.nxml--ARRP_25
Genes (24): ABCA4 CERKL CNGA1 CNGB1 CRB1 HIRA IDH3B LRAT MERTK NR2E3 NRL PDE6A PDE6B PRCD PROM1 RBP3 RGR RHO RLBP1 RP1 RPE65 SAG SPATA7 USH2A
